Paper: PMC9172986
Source: Rummagene, which extracts columns of genes from supplementary tables. Genes are given as human symbols even where the study used another organism, and not in the table's order.

Column: 41598_2022_13625_MOESM2_ESM.xlsx-Table_S3-Unnamed_2
Caption: Supplementary Information 2
Genes (598): FBN2, NUP62, TIMM50, HAUS6, GOLGA5, AKAP9, COPG2, GNA13, CRKL, RPS17, EMC3, STX2, ATP1A1, PTPRF, DNAJB2, CEP170, COPB1, LTN1, FGB, HDAC2, HLA-G, PSMD11, UBE2G2, PSEN2, IGFBP3, CEP350, AP3B1, ZNF250, NINL, NEDD1, G3BP1, KIF5B, PSMD8, IPO11, TM2D3, ERLEC1, FANCD2, NUP98, PTRH2, PRIM1, IGF2R, INTS5, EMD, HLA-E, GNAS, GABARAPL2, PSMC2, PEX2, WWP1, BNIP3L, PEX13, CSGALNACT1, HNRNPA0, NDUFA10, LMAN1, BMPR2, HOOK3, CDK5RAP2, RBFOX2, SPAG9, MARK3, PCNA, STX12, C5, CIT, HSPA4, LARP1, VPS16, TGOLN2, SORT1, HINT1, UBQLN1, PRKACA, DIMT1, GJA1, GCC1, SLC9A1, EZR, NOTCH3, RCN1, SCFD1, HECTD1, CEP250, EXOSC5, USP54, GGH, PNKD, ITGA6, RAB2A, CEP43, ATP2A3, RAP1GDS1, FKBP1A, PRP4K, RBM28, TGFB2, EIF3A, CNTNAP3, IRAK1, DSP, TBK1, NHERF1, DCTN2, ALDOA, VPS11, SMC2, NF1, IPO8, PCBP2, NECTIN2, COG3, PFKP, EEF1A2, AAR2, CALM3, MRPS2, STIP1, NAT10, MUL1, RNF41, RFC3, UPF1, LPAR1, NUP54, TGFB1, RTN4, DDX23, TNIP1, RBMX, PLRG1, LYAR, BET1, BAG2, UCHL1, PIGU, PLEKHA5, VTI1A, NUP58, GIGYF2, SPINT2, NCAPD3, RBM34, PSMC5, DDX20, DHRS7, MRPS27, MIB1, TTI1, SNX27, HEATR3, DNAJA1, SNX17, GOSR1, RAE1, COG2, NRG1, PRKDC, TMEM214, UBR5, SLC25A11, PEX10, RHOA, BZW2, LDHA, PGM1, LOX, WWP2, LRRC47, USP13, NDUFA12, CAV1, STAM2, NECTIN3, MAVS, RAB8A, HOOK1, SDF4, PABPC4, CCT5, TNFRSF10B, RPS10, NOP2, NUP88, PRKAR2B, DDX21, ACAD9, NRP2, EMC8, ZW10, RPS5, DCAKD, ATP2B4, CCT4, GNAQ, GOLGA2, HSPA5, VAMP7, AGPS, PSMA4, CYB5R3, RIPK1, CTSB, ITCH, HSBP1, BMPR1A, ZYX, NOP56, RPS12, ITGA3, SEC16A, CCT8, RFC2, HAX1, TGFBR1, PSMA7, SRSF5, REEP5, PTPRS, RAB14, MSN, TCF12, SLC25A3, ECSIT, GNG5, SCAP, AGPAT3, XPO1, DNMT1, CNNM3, SART3, PRKAR2A, VAMP4, POLD3, PSMD2, DLG1, PEX6, PTBP1, PTPRJ, PMPCB, AP2A2, SERBP1, MYO6, TOP1, FAF2, CD209, BCAS2, FBN1, ZC3H18, RACK1, BSG, ATP5F1B, BAG6, POLA2, ATM, EIF4E2, MYL12A, VPS26A, FANCI, ATP12A, COG1, ACVR1B, DDR1, RFC1, GALNT1, NAPA, GTF2F2, SAAL1, LRFN1, SLC12A4, RAB7A, TUBGCP3, DPM1, NCAPH2, MRPS5, HOOK2, BCKDK, LDLR, GFER, IL6ST, LUC7L2, AXL, DLD, MT-ND4, NOTCH2, EVA1C, SNAP25, UBE3C, MIPOL1, GORASP2, DNAJC7, MRPL15, APOB, BMPR1B, TIMELESS, RBX1, EDC4, SUN2, PCBP1, ARPC4, SNRNP70, EIF3B, INTS2, TGFBR2, KHSRP, RUVBL1, PSMD1, SHC1, STX10, CLU, HPCAL1, VPS18, CRTC3, IPO13, PTPRA, AHCYL1, CCT3, OS9, CAPZA2, AATF, EXOSC8, CAPZB, FH, RIF1, C1QBP, PPA2, CD81, STX5, IFNGR1, NUP93, ATG9A, PIGS, STAT6, EXOSC3, GRIPAP1, HMOX2, PLEKHF2, SETD2, PKP2, TCP1, RAB9A, RPS27, TRAPPC5, PARP1, MICA, HSPA1A, PSMA6, STX16, PUF60, TUBGCP2, MRTO4, PSMD6, JAK2, RCN2, COG7, EIF4H, MED24, SND1, NEK9, HSPA9, SLC30A6, POLR2B, ATP6V1B1, ACVR2A, FYCO1, COMT, HADHA, PEG10, ELOB, CKAP4, RAB31, PTPMT1, TUT1, MKI67, ATP6V0A2, MYL6, PSMC1, TLE1, PTPN11, DOCK7, MARK2, HLA-A, GBF1, ADCY9, NAA10, ITM2B, PSMD13, IL10RB, NSD2, TEX10, RBBP7, CDK1, DTNB, SCCPDH, LTBP1, ATP6V1A, ANXA2, PSMD7, FKBP8, SNRPA, NR2C2, CSNK2A2, FLNC, SNIP1, SRPK1, B2M, CEP135, GINM1, PROS1, ITGB1, PPT1, INTS4, MET, HS2ST1, ENO1, PDS5A, TSR1, FASN, TNFRSF10A, USP8, VAMP3, EPHA2, RNF149, FANCG, TMEM237, UBA1, XRN2, GOSR2, SCAMP1, PRKCSH, SNX2, VAMP2, RPL36, TLE5, DNAJA2, EXOSC7, ERC1, ATR, RNF8, ARFGEF1, MRPS22, SCARB1, RAB1A, NR5A2, BRD2, REEP6, GCC2, GORASP1, DCAF7, CDK5RAP3, MEPCE, VPS41, PRKRA, NFE2L2, RAB5C, TLE3, GPI, ANXA5, CTNNA1, ELOC, AIFM1, INTS1, GNB1, GSK3A, CAPZA1, BCAP31, RMND1, NDFIP1, NUP214, TNFRSF1A, TAX1BP1, GTF3C1, PPA1, CLIP1, SYMPK, EFNB1, ADAM17, ATP5PB, CSNK2B, PCNT, IMMT, PLAT, GAPDH, WDFY3, B3GAT3, RPS14, ATP2A2, CCT6A, TMED2, DNAJA3, RAB32, STX6, STOM, NGLY1, FGFR1, RPS18, PRPF3, CCT7, NBR1, CUL2, ATP5F1A, GOLIM4, UNC93B1, GEMIN4, LGALS3, IL13RA1, HNRNPUL1, IDE, RAB10, PLXNA1, TPM3, PLAU, NIN, MOV10, TMED10, STX7, BRD4, MOSPD2, NDUFB11, PABPC1, ARL6IP6, CD44, LDHB, NDUFS8, HLA-C, DIS3, COPA, AP2M1, STUB1, ARF6, CCNB1, POLA1, COPB2, PRIM2, EXOSC2, ORC4, YWHAQ, LSR, LTBR, MPZL1, ERBB2, DDX39A, BSCL2, SLC30A1, EIF3E, ZYG11B, KIAA0930, MTFR1L, CHPT1, NDUFS2, DDX41, PLIN2, NAPG, NDUFAF1, ARHGEF2, NOTCH1, IMPDH2, RHOB, DDX24, STX4, FGA, PDIA3, SNX1, RAB5B, SMC4, TMX1, RBM39, NPLOC4, FMR1, G3BP2, CALML5, MYCBP2, ACVR1, ACTR3, MCM3, FAS, NDUFB9, RPSA, BAG5, EBNA1BP2, ACP2, LARP7, PPP1CB, PPP2R1A, EEA1, EMC2, RHEB, GPAA1, PDE4DIP, PLS3, GTPBP4, MAPRE1, POLRMT, GHITM, DKC1, RAB5A, STEAP3, LEMD3, FURIN

Column: 41598_2022_13625_MOESM2_ESM.xlsx-Table_S3-Unnamed_4
Caption: Supplementary Information 2
Genes (229): ERGIC3, MCOLN3, RELA, PSMB9, TNFSF13B, CYLD, PSMD14, EWSR1, WBP1, STX18, UBE3A, MATR3, UBE2L3, HNRNPU, TRA2A, PRPF8, RPL6, STX8, PTGER3, SUMO1, PSMD10, PSMD3, PRR11, CCT2, VTI1B, PPP2R2B, YWHAH, HEPACAM2, TSPAN3, UCHL5, SRPRB, MAP1LC3A, YWHAZ, ARAF, USP15, PPP2CB, H4C1, CTNNB1, P2RY12, RAD23B, BRCA1, FBXW11, RPA3, CDC37, EFTUD2, PTEN, IFI16, MTOR, CBL, ZC3H3, CANX, NPM1, PSMA2, WDR83, DYNLL1, STX3, PSMC3, GRB2, POLR2A, HSP90AA1, HIF1A, SMURF1, TSPAN5, USO1, TNF, YWHAE, VCAM1, AKT1, PSMD5, PDHA1, PSMA5, SOD1, LRRK2, IKBKE, U2AF2, RPS6, PSMC6, SMAD3, CDC5L, MDM2, LYPD3, ATP1B3, UBQLN2, HAUS7, RPL4, HERC2, TRAF6, SOCS1, ESR2, RAB3IP, FBXO6, SGTA, EGFR, ZACN, GSK3B, SMAD7, PSMD4, NSF, ENTREP1, EZH2, TMEM25, CSNK2A1, RPS2, IKBKG, VHL, KSR1, PSMC4, RPL14, PTK2, RPA2, HTR3C, HLA-DPA1, ABL1, RAC1, HNRNPK, ERBB4, RPL5, PSMD12, CD274, VCP, YWHAB, STAU1, NRAS, PSMA3, TUBG1, RPS9, HSPA8, NDUFS3, VPS51, HLA-DQA1, YAP1, UBC, SYNE4, LMNA, ADRM1, FBXW7, RPS4X, UBE2D1, EEF1A1, SCN2B, PSMB3, CD1B, RPS26, TP53, RPS16, UBE2I, ACTB, CBY1, CDK9, VPS53, HNRNPA1, VPS52, SQSTM1, STRN, PEX7, HLA-B, KRAS, PSMB7, MYC, RPA1, JAK1, SLC39A4, H1-1, TSPAN17, HGS, HDAC1, TMEM171, PEX19, ILK, XRCC6, CCDC74B, PIK3R1, YBX1, VDAC1, APP, CUL4B, PSMB2, CDK5, USP14, YKT6, HRAS, MAPT, PIK3CA, GDI1, MAP1LC3B, SEC22B, UBE2N, ESR1, CDK2, STAT3, TRIM25, PPP1CA, CHRNA9, VDAC2, HSP90AB1, SPACA1, LGALS8, CEACAM21, XRCC5, HLA-DRA, PSMB5, PSMA1, PPP2CA, UBE2D2, CFTR, PTCH1, TRAF2, RPS8, PSMB4, PHB1, DLK1, H4C15, LGALS9, PLK1, UBLCP1, PPP2R2D, FBL, NFKB1, TUBA1A, PSMB6, RAF1, SRC, YWHAG, PRKN, UBE2D3, SNW1, PSMB1, RC3H1, PTPRO

Column: 41598_2022_13625_MOESM2_ESM.xlsx-Table_S4-Unnamed_2
Caption: Supplementary Information 2
Genes (94): UBC, PSMA2, MCL1, CDK4, RNF123, PHB1, PYCARD, CCND1, EIF3M, MARK2, SDCBP, DCTN2, PPIH, KRT8, MIF4GD, POLR2B, MKRN3, CANX, TBK1, YWHAE, FKBP1A, IKBKB, SNAPIN, ACTG1, IRF3, RFC2, NDUFA10, TIAM1, CAMK2D, PHB2, KPNA2, CKAP5, RYBP, RPS17, ISLR, DNAJB1, BAG6, BCL2L1, STING1, TERF1, GIGYF2, USP7, DDX1, XPO1, TRAF2, CASP3, LAS1L, UBQLN1, NPHP3, MT-CO2, PPIA, ACTB, PKD1, PRKRA, CASP6, XPA, VIM, ENO1, CCNA2, SGTA, RUNX1, PFDN5, ALB, NMI, IKBKE, CAV1, EIF4E2, SMAD3, RIGI, CCHCR1, NLRP3, TRIM25, PALS1, HNRNPA1, GSK3A, BAP1, HGS, PCM1, VDAC1, CHEK2, SERPING1, EIF4B, TRAF6, BCL2L2, TRAF3, MNAT1, STAT3, GSK3B, RCHY1, KRT19, CDK2, NPM1, RPS20, MARK3

Column: 41598_2022_13625_MOESM2_ESM.xlsx-Table_S4-Unnamed_4
Caption: Supplementary Information 2
Genes (17): CDKN1B, CASP8, CTNNB1, IKBKG, MYC, VCP, HSP90AA1, MDM2, YWHAZ, MAVS, BRCA1, VCAM1, TP53, HSP90AB1, APP, CYLD, EP300
